Source: Rummagene, which extracts columns of genes from supplementary tables. Genes are given as human symbols even where the study used another organism, and not in the table's order.

Genes (20): BHLHE40 CDH1 CYP26A1 EOMES EPCAM ERBB4 ESRP1 GATA4 GATA6 HAPLN1 JUND LHX1 MYCN NANOG NOG PITX2 POU5F1 PRDM1 SOX2 VIM
Column: 41467_2023_44103_MOESM4_ESM.xlsx-Figure4j-Figure4j_The_top-20_predicted_driver_regulators_on_the_hESC_dataset
Caption: average clustering coefficient of the randomized GRN derived from the prior gene interaction network. **Source data**  Source Data

Genes (917): ABCA9 ABCC9 ABRACL ABTB3 ACOX3 ACOXL ACSS3 ACTC1 ACVRL1 ADAM19 ADAMTS9 ADCY10 ADCYAP1R1 ADD2 ADM AFF1 AGL AHNAK AIF1L AK4 AKAP1 AKAP13 ALCAM ALDH3A2 ALPK1 ALPK2 ALPL ALPP AMD1 AMIGO2 ANGPT2 ANKDD1A ANKRD13B ANKRD18A ANKRD18B ANKRD36B ANKRD55 ANKRD6 ANKS4B ANTXR2 ANXA2 ANXA3 ANXA6 AP1M2 AP1S2 APLNR APLP2 APOBEC3C APOBEC3D APOBEC3F APOBEC3G APOC1 APOL6 ARFGAP3 ARHGAP29 ARHGAP31 ARHGAP42 ARHGAP8 ARL4D ARPC2 ARRB1 ARSL ASB4 ASNS ASTN2 ATP1A2 ATXN7L1 B3GALT5 B3GNT5 B3GNT7 B4GALT4 BACE1 BAG3 BBX BCAR3 BCORL1 BEND3 BEND4 BEX2 BHLHE40 BMP2 BMP4 BMPER BMPR2 BNC2 BNIP3 BPNT2 BTG2 C10orf95 C1GALT1 C1QBP C1QTNF6 C1QTNF9 C1orf115 C20orf203 CA2 CABP4 CACNG8 CALB1 CALCB CALM3 CALU CAMK2D CAMKV CAP2 CASK CBS CCDC112 CCDC141 CCDC148 CCDC167 CCDC50 CCDC80 CCDC81 CCDC86 CCDC90B CCKBR CCNA2 CD200 CD24 CD48 CD63 CD74 CD9 CD99 CDC50B CDC6 CDCA5 CDH1 CDH11 CDH2 CDH3 CDK6 CEBPZ CEP112 CEP170 CER1 CFAP95 CFLAR CGN CGNL1 CHAF1A CHGA CHL1 CHRDL1 CITED2 CKMT1A CKMT1B CLDN10 CLDN11 CLDN6 CLDN7 CLEC4E CLSTN2 CLU CNKSR2 CNTNAP2 COBL COBLL1 COL13A1 COL1A2 COL27A1 COL4A1 COL4A2 COL4A5 COL4A6 COL5A1 COL5A2 COL6A1 COL9A1 COLEC12 COMT COX7C CPE CR2 CRABP1 CRABP2 CRB3 CRHBP CRIP1 CRIP3 CRYM CSRP2 CTBS CTSB CTTNBP2 CUBN CXADR CXCR4 CYB5A CYFIP2 CYP1B1 CYP26A1 CYP27A1 CYP2S1 DAAM1 DAB1 DACH1 DAD1 DCAF6 DCLK1 DDAH1 DDX25 DDX39B DGKB DHRS3 DKK1 DKK4 DLC1 DNAJC15 DNMT3B DOK6 DPPA4 DPYSL3 DSCAM DSCC1 DUSP10 DUSP4 DYNC1I1 EGF EGFLAM EHD3 EIF1AX EIF4E3 EIF5 ELAVL2 ELK3 ELL2 ELMO1 ELOVL2 EML4 EMP3 ENC1 ENO3 ENPP5 EOMES EPB41L4B EPCAM EPHA2 EPHA4 EPPK1 ERBB2 ERBB4 ERVMER34-1 ESRP1 ESRP2 EVI5 EXOC3L2 F5 FADS1 FAM111A FAM114A1 FAM177A1 FAM20A FAM89A FBL FBLN1 FBN1 FBN2 FBXO34 FCAR FER FEZ1 FEZF1 FGD6 FGF17 FGF2 FGF5 FGFBP3 FKBP9 FLNC FLRT3 FN1 FOXD3 FOXF1 FREM1 FRMD8 FRMPD2 FST FZD7 GAB2 GABRB2 GABRB3 GADD45A GAL3ST4 GALM GALNT3 GAPT GATA4 GATA6 GBP4 GBP5 GCA GCNT1 GDAP1 GGCT GINS2 GIPC2 GLDC GLIPR1L1 GLIPR1L2 GLIPR2 GNG11 GNL3 GPC3 GPR160 GPR176 GPR19 GPR37 GPR83 GPSM2 GRB14 GRB7 GREB1 GRHL2 GRIA4 GRID2 GRM4 GRP GRPR GRTP1 GSG1 GSTO1 GYPA GYPB GYPE H1-0 H3-3A H6PD HAND1 HAPLN1 HAPLN3 HAS2 HAS3 HCN1 HEG1 HELLS HESX1 HLA-B HLA-DQB1 HLA-DRB1 HLA-DRB5 HLX HMGA1 HMGB1 HMGB3 HMGN2 HMGN5 HMX2 HNRNPA0 HNRNPAB HNRNPU HOOK1 HOOK3 HOXB3 HOXB6 HOXB7 HPSE HS3ST1 HS3ST3A1 HSP90B1 HSPA8 HSPA9 HSPD1 HSPE1 HTR3B HTRA1 HTRA4 HYCC2 ICA1 ID1 ID3 IER2 IER3 IFI16 IFITM3 IGF2 IGSF1 IGSF10 IGSF21 IKBIP IL12RB1 IL13RA1 IL33R IL6R IL6ST IQCF3 IQGAP2 IRX3 ITGA5 ITGA6 ITGA9 ITGAV ITGB1 ITIH5 ITPRID1 ITPRIPL2 JAKMIP1 JUND KAT7 KDM6B KIF1A KIF21A KLF6 KLF8 KLHDC7A KLHL24 KLHL3 KLHL6 KLK8 KLRD1 KPNA2 KRTCAP3 KTN1 L1CAM L1TD1 LAD1 LAPTM4B LCK LDB2 LDHA LDHB LGR5 LHFPL4 LHX1 LIFR LILRA5 LIN28A LINGO1 LIPG LMO3 LPGAT1 LPIN1 LPP LRAT LRIG3 LRRC2 LRRCC1 LSR LUM LZTS1 MAB21L3 MACC1 MACF1 MAD2L2 MAGED1 MAGED2 MAGI1 MAGI3 MAK MALT1 MAMLD1 MAN1A1 MANEA MAP1B MAP7 MAPK10 MAT2A MATN3 MBNL2 MBOAT1 MCAM MCC MCCC1 MCF2L2 MCM2 MCM3 MCM4 MCM5 MCM7 MCTP2 MED12L MEGF10 MEIS2 MEPE MFGE8 MGAT4C MGST1 MGST2 MLLT3 MMP14 MMP16 MMRN2 MOB3B MOCOS MPV17L MRC2 MRPL11 MRPL22 MRPL3 MRPS26 MSH2 MSX1 MT1F MT1G MT1X MTHFD1 MX1 MYADM MYBBP1A MYCN MYCT1 MYL4 MYL7 MYLK3 MYO5C MYOCD MYOF NAA50 NANOG NAP1L3 NAT10 NBPF10 NBPF15 NBPF9 NCAM1 NEDD4L NEFL NEFM NELL2 NFE2L3 NFIB NFKBIA NHLH2 NKAIN1 NLGN4X NLGN4Y NLRP12 NLRP2 NME1 NOG NOP16 NOP58 NOPCHAP1 NPC2 NPM1 NREP NRP1 NRP2 NTN1 NTS NUAK1 NUP210 NXN NXNL2 OAS1 OCIAD2 ODAD2 ODF2L OPTN OR11A1 OR52A1 OR7D2 ORAI2 ORC4 OTX2 OVCH2 OXTR P4HA1 PABIR3 PABPC1 PABPC4L PAFAH1B3 PAG1 PAICS PAIP2B PAK1 PAK1IP1 PALLD PARP1 PAWR PCDH1 PCDH10 PCDH7 PCNA PCYT1B PDE4D PDE6A PDGFA PDGFRA PDLIM3 PDPN PEBP1 PENK PFAS PGR PHC1 PHC2 PHGDH PHLDA1 PIK3R5 PIM2 PITX2 PKIG PLA2G4C PLAAT3 PLAGL1 PLAU PLCB4 PLCE1 PLCH1 PLCXD1 PLEKHA4 PLEKHA6 PLOD2 PLP1 PLS1 PLSCR1 PLSCR4 PLXNA2 PMAIP1 PMEL PMP22 PODXL POLH POLR3G POP5 POTEM POU2AF1 POU3F1 POU5F1 POU5F1B PPFIBP1 PPIB PPIC PPL PPM1K PPP1R3B PPP3CA PPRC1 PPT2 PRDM1 PRDM14 PRELID1 PREX1 PREX2 PRKAR2B PRMT2IP PRMT3 PROM1 PRPS2 PRSS23 PRSS35 PRSS8 PRTG PSIP1 PSMB8 PSTPIP2 PTBP1 PTGIS PTMA PTPRZ1 PYCARD QPCT RAB17 RAB25 RAB3B RABGAP1L RAD51AP1 RAN RANBP1 RAP1GAP2 RAP2A RARRES2 RASGRP3 RASL11B RASSF10 RASSF8 RAX2 RBBP4 RBM24 RBM47 RBMS2 RBPMS2 RCC2 RDX RFESD RFPL1 RFPL2 RGL3 RGS16 RHAG RHOBTB3 RHOC RIPPLY1 RND3 RNF125 RNF144B RNF213 RNPS1 ROR2 RPS6 RRAS2 RRBP1 RRM2 RRP12 RRP7A RSL1D1 RSPO3 RYR1 S100A11 S100Z S1PR1 S1PR3 SAA2 SALL2 SALL3 SAMD3 SBK1 SCAMP5 SCD5 SCG3 SCG5 SCNN1A SDCBP SEL1L SEL1L3 SEMA3E SEMA4D SEMA5A SEMA6A SEMA6D SEPHS1 SERBP1 SERHL2 SERINC1 SERINC3 SERINC5 SERPINB6 SERPINB9 SERPINE2 SERTAD2 SET SETD7 SFRP2 SH3BP5 SH3PXD2A SHANK2 SHISA6 SHISA9 SHOX SHOX2 SIPA1L2 SIX6 SKA3 SLC14A2 SLC16A9 SLC1A5 SLC22A23 SLC29A1 SLC2A1 SLC35A3 SLC38A4 SLC39A14 SLC46A3 SLC5A4 SLC6A15 SLC7A11 SLC7A3 SLC7A8 SLC9A9 SLCO2A1 SLFN5 SLIRP SLITRK2 SLPI SMPDL3B SNRPD1 SNRPF SNRPN SNTB1 SNURF SORL1 SOX13 SOX17 SOX2 SOX4 SOX5 SOX7 SP100 SPARC SPINT1 SPINT2 SPN SPTSSB SRGAP1 SRSF1 SSBP1 ST14 ST8SIA1 ST8SIA4 STEAP2 STMN3 STON2 STOX2 SULF2 SVEP1 SVIL SYNE1 SYNGR3 SYT14 SYT15 SYT6 TBL1XR1 TBX3 TDRD7 TECRL TENT5B TERF1 TET2 TEX14 TFPI TGFBR3 THBS2 THY1 THYN1 TIMCC TIMP3 TIMP4 TIPARP TIPE1 TJP2 TLCD2 TLE2 TMEM125 TMEM144 TMEM177 TMEM212 TMEM213 TMEM236 TMEM88 TMOD1 TMSB10 TNC TNFRSF11B TNFSF11 TNNI3 TOMM5 TOMM7 TOX TP53 TP53I11 TPD52 TRDN TRERF1 TRIM28 TRIM4 TRIML2 TRMT9B TRPA1 TRPC4 TRPS1 TSKU TSPEAR TTC3 TTC39B TTC39C TTN TUBA4A TUBB2B TUBB4A TUT4 TXLNG TYRO3 UBE2L6 UCHL1 UCK2 UGGT1 UGP2 UNC5C UNG UPP2 USP44 VAMP5 VAMP8 VASH2 VAT1L VIM VSIG10 VSNL1 VWDE WDR43 WIPF3 WLS WNK2 WNT5A WSCD1 XAF1 XRCC5 YAF2 ZAP70 ZC3H6 ZC3HAV1 ZCCHC24 ZDHHC22 ZEB1 ZEB2 ZFHX2 ZFP36L2 ZFP42 ZFP62 ZFPM2 ZFYVE16 ZIC3 ZIC5 ZNF165 ZNF219 ZNF365 ZNF441 ZNF471 ZNF516 ZNF518B ZNF521 ZNF556 ZNF589 ZSCAN10 ZSWIM6
Column: 41467_2023_44103_MOESM4_ESM.xlsx-Figure4k-Figure4k_Gene_embeddings_on_the_hESC_dataset
Caption: average clustering coefficient of the randomized GRN derived from the prior gene interaction network. **Source data**  Source Data

Genes (98): AK4 AMIGO2 ANGPT2 ANXA6 APLNR APOBEC3G APOL6 ASNS C1QBP CCDC81 CD200 CDC6 CDH2 CDK6 CER1 CNTNAP2 COL4A2 COL5A2 COL6A1 DCAF6 DDAH1 DPPA4 DUSP10 DUSP4 DYNC1I1 EPHA2 ERBB4 FCAR FGF2 FOXF1 FREM1 GAPT GBP5 GGCT GLDC GPR37 GRIA4 GYPB HEG1 HLA-DRB1 HPSE HSPA9 ID3 IFI16 IL6ST ITGA6 ITGA9 LIFR LRIG3 LZTS1 MAN1A1 MTHFD1 MYCT1 MYOF NANOG NBPF15 NHLH2 NLRP12 NXNL2 PABIR3 PARP1 PCDH7 PCNA PIM2 PLOD2 PMAIP1 PMP22 POLR3G PSIP1 PTPRZ1 RHOBTB3 RND3 RNF125 RRBP1 RRP12 SEMA6A SERHL2 SERPINB9 SERPINE2 SFRP2 SLC39A14 SLC46A3 SLC5A4 SLC6A15 SLC7A8 SNRPN SPN ST8SIA4 STON2 TFPI TIMCC TLCD2 TTC39C TUBB2B UGP2 VAMP5 VIM WDR43
Column: 41467_2023_44103_MOESM4_ESM.xlsx-Figure5f-Unnamed_1
Caption: average clustering coefficient of the randomized GRN derived from the prior gene interaction network. **Source data**  Source Data

Paper: PMC10733330
